Paper: PMC6486482 (part 1 of 3)
Source: Rummagene, which extracts columns of genes from supplementary tables. Genes are given as human symbols even where the study used another organism, and not in the table's order.

Column: mmc5.xlsx-Fig_1K-Table_S4_Genes_from_each_comparison_used_in_the_Venn_Diagram_in_Fig_1K
Caption: Presence of Construct and qPCR Primer, Related to Figures 1, 2, 3, and 4, **Table S4. Genes for Venn Diagrams, Related to Figures 1 and 2**  Table S4. Genes for Venn Diagrams, Related to Figures 1 and 2
Genes (721): PCDH18 MAGEF1 GPR137C NUBPL GOLPH3L PHF2 PAQR5 GPCPD1 IGBP1 SNTA1 SERPING1 DNAJC19 SKIL H3C11 SLC23A2 FARP1 FKBP7 SETD2 TSPYL4 SMCHD1 EIF3E ZNF594 BICC1 METTL17 CRNKL1 STEAP2 MAPK10 ZNF785 LSM6 ABCC1 DDX17 SLC18B1 GAS7 N4BP2L2 AMN1 SALL1 KCNJ2 SYNE1 KANK2 TMTC1 HNRNPH3 PTPRJ EFCAB12 CNTN4 PEX2 DACT1 UBA5 SMAD7 WWC2 BKGD SEMA4D KMT2E TGFB1 SHANK2 POGZ SSR4 CACNG7 TIAM2 CEMIP TET2 EBF4 H1-3 RICTOR NQO2 EPB41L2 UTP25 RPS25 TMEM123 LMBRD1 SNUPN DDR2 ADAMTS5 PTN ACADM NAP1L1 CARF CIRBP BMERB1 TNFAIP8 BACH2 SBF2 PCSK1N ID1 RBL2 KCNT2 FOXN3 ZNF90 IGFBP2 COMMD2 APPL2 ACAA2 DIXDC1 TTC28 TSC22D3 HS6ST1 TGFB1I1 GPSM2 TCEAL8 STK38L RABGGTB TFB1M YPEL1 FAM149B1 CRLF1 CASP4 FST H4C3 MBIP SOX4 PRL FEZ2 SLC25A5 URI1 SACM1L IPO7 ARHGAP29 SESTD1 STK26 COL4A1 CYP1B1 NAB2 MIS18BP1 NOA1 AUTS2 TMEM167B RPS15A MCM7 TCF7L2 ARHGAP35 IMPDH2 FAT4 TET1 RERE H3C1 PARP6 GRIA4 ARID1B MMP10 PLSCR1 ADSS1 FAM131B CALY RPS8 USF3 GPX7 EFHC1 BOC TSPAN11 POLR2K ARHGAP32 PCED1A TTC39C RPL10A MMUT SP4 SEC61G ZNF362 ZSCAN16 AGPS PRKCA ZNF266 MAL2 VEZF1 CAMK4 METTL4 CFH IGFBP5 STAT5B AOPEP YPEL3 INPP4A EIF4B SP1 ZDHHC4 TRMT5 MB21D2 ARHGAP6 RARRES2 ETAA1 LSAMP ADGRL2 PLXDC2 PYCR2 HNRNPA0 TTC1 PELI2 PRSS12 CLDND1 RASSF8 RPS16 NUMA1 INSM2 C1orf21 PHF10 MRPL3 EEF1G IL4R TSPYL5 SEPSECS CALCOCO1 GLIPR2 ATXN1 TMEM65 EDNRB ABCC3 LPAR1 H2AC21 LRIG3 MED13L NOP53 RBMS1 CLDN15 TGFBI FHL2 COL5A1 SLC26A6 FAM117B MAPK8 ACSL4 COL11A1 PRKAR2B RPS7 NLN VCAN MATN3 SP5 ABCG1 SECTM1 USP19 SCN5A TSG101 FGF10 SPMIP4 PBX1 WIPF1 PLEKHH2 SDC2 NR3C1 MRPS14 DYRK4 C1RL COL5A2 HIVEP1 RFTN2 HDAC6 RPL5 ITGA11 TRPC6 EIF3D HDIP1 MORF4L1 TMEM205 THRA BICRAL SFT2D1 ST6GALNAC5 RNLS SGCE FGL2 COL3A1 SOX6 LIG3 VPS51 NSL1 PEX11A PTPRN DEK CREBBP VAMP5 TMEFF2 KIAA1958 H4C14 RPL18A FNBP1 ZDHHC2 SKAP2 EBF3 CFLAR MMD RBX1 RPL4 BMF TCF4 H2BC9 WEE1 RASGRP3 CDK14 UFL1 ZNF280D RALGPS2 BPGM SSRP1 GARRE1 FHL1 PCDHB14 ABI3BP FBXL4 RPS23 ID3 ENAH DALRD3 TOP1MT PCSK5 H1-10 NXT2 CCN2 RPL7A RGCC CASP8 H2BC14 B3GALT1 OSGEPL1 HSD17B11 CCDC82 CNIH1 CTDSP2 FAM135A APLF FOXF1 HDAC5 RPL24 CTDSPL2 COL4A2 NFE2L2 SMOC1 ADARB1 LTBP4 HACD1 KREMEN1 RHBDL3 TMEM237 TMEM223 MAN2C1 PCDHB15 ZBTB20 BCDIN3D ZKSCAN4 H1-4 E4F1 RPL26 PPP2R5A SATB1 DUSP12 INPP4B ZFPM2 FOXA3 METTL21A ZMYND11 ADGRL1 NR2C2 ZRANB1 FAM162B HEBP2 DTD2 NFIA PHC1 CHD3 SSBP3 FGF7 ANKRD12 TRIM61 TCF12 PTGR3 IL13RA2 PDGFRB RAMP1 PSIP1 TNFRSF11B CDC14B FBXO21 RIPOR2 FBXO8 DCHS1 KBTBD6 RMND5B SHLD1 LSM3 TSLIG2 TREM1 APBB3 IL16 KLHDC2 TRAM1L1 LANCL1 ZNF558 SLC25A15 IL33 QSER1 MROH1 CTDNEP1 HMCN1 ZNF277 SLC44A1 CTDSP1 ANKRD28 RUNX1T1 CREG1 SLC25A6 SLFN11 VCAM1 PRDM5 ELF2 ZSCAN26 ARID2 H4C13 TSPAN12 TBX2 ZNF70 MBD4 RPS5 RPL10 RXRB ZNF521 ZNF652 ARL13B NREP PAN2 SLC16A4 CHTOP L3MBTL3 CPXM1 YPEL5 CBFA2T2 FBXO30 SMIM30 ACACB SUN1 PROCR MED20 MED30 RPS6KA2 ASL PEAK1 CRIPT H4C5 KAT8 H4C15 HMGN4 WDR35 MBNL3 USP33 GHDC NR4A2 RIN2 EIF4A2 DCN RASGRF2 ZNF608 SMYD2 LRIG1 MTMR3 OLFM2 TOM1L1 ZFHX3 SDK1 ZNF22 P4HA3 IGF2BP2 PID1 PTGDR RPL3 RPLP1 ST6GALNAC3 BEND7 POLR2G AREG STARD13 REPIN1 CCNI EIF4E3 EIF3F MTNAP1 NEK6 ARHGEF28 PPP1R35 NCK2 PSMA2 SIRPG TMEM156 PLAG1 ZC3HAV1L OSTC NEXN PITX1 H4C6 SLC8A1 ADAT2 DNAJC15 TSPAN31 BTF3L4 TPST1 PHLDA1 ZNF358 EDIL3 RAB13 NHLRC2 FAM20A UNC93B1 RPL26L1 RSL24D1 RPS9 E2F5 AHR RPAIN BDH2 PTGER2 SPPL2A IAH1 H4C9 ZNF281 SHISAL1 DERA TEK SCMH1 RNF141 ABRAXAS1 H4C2 RPL27A RPS27 RASSF2 TIPARP ZNF395 MGARP ABI2 RPS3A ARNT2 ETFRF1 ARRDC3 KIZ TPM1 ZNF737 TIMM8B HRH1 FNBP1L RPS6 EXT1 ZNF711 AEBP1 SZT2 NUP160 C17orf58 GAREM1 NFATC1 ABCB7 HLA-DPB1 PCIF1 SELENBP1 HDAC7 RPS29 RPL13 SMOX GNG11 CPM COL12A1 CHL1 FBXO25 SVBP TRIM56 KBTBD7 GATA6 CYREN ZBTB22 RBMS3 CSNK1G3 ING3 CERS6 CZIB LRRN3 CDKN1B DNAH5 PCDHB5 AXL APOL6 PALLD SMIM8 ZNF532 TMEM45A POLI SNX25 ARHGAP28 CELF2 HSPA2 CACNB2 HSD17B2 HGF BMP7 PCDHB12 FGD4 TNRC6C PPIL3 ADGRL3 COLEC10 NT5DC2 PGRMC2 ACKR4 ASB1 SPOCK1 PLSCR4 CHRM2 INPP5K SLITRK6 PHB2 ST8SIA4 SYNJ2 ABCC4 TMSB15A WDR54 SOCS2 NCAPD2 PCMTD1 TRIB2 PRRX2 BEX4 IL1RAP STOX2 NOB1 KLHL5 GABBR1 H2AC6 PCDHB10 CARD16 COL26A1 VANGL2 SINHCAF CERK CNPY3 CDCA7L COX7C LPAR6 PRKACB ADAMTS7 UBA7 IRF2BPL NSMCE3 RPS27A NSD3 RPL15 BEX3 COA1 H4C4 ARRB2 PDE1C ETNK2 PDCL LIMS1 TRPA1 AK2 DPYD NEDD9 HEATR6 CSGALNACT2 EEF1D GRK5 PDGFRA THADA IGF1R ANGPTL2 SLC1A5 COMMD6 NOX4 BCKDHA GRAMD1A RPL28 R3HDM2 SMAD4 ZDBF2 PRKD1 LRRFIP1 MXI1 CSRP2 THBS1 NEGR1 HBP1 RPS20 EEIG2 ANTXR1 RBM8A SMAD9 TCP11L2 H1-2 ROBO2 NMI ZFHX4 RXRA GSTA4 MYADM EAPP PTHLH PRR16 HPRT1 GNAI1 C1R MDM4 NATD1 ZEB1 RPL31 EIF2A RIPOR3 ZKSCAN8 H1-5 NFATC2 TCF21 COX4I1 HEPH EIF3H KCTD3 IFT70A OSBPL10 H2AC20 ISOC1 FZD2 EXOC3 RPL30 MTURN NKAPD1 SSBP2 MEGF8 ACSF2 EIF3L BCOR CASP1

Column: mmc5.xlsx-Fig_1K-Unnamed_2
Genes (55): THBS1 TGFB1I1 TAGLN KIF23 CDH11 DCN NR4A1 COL12A1 CDH6 VCAN CDK6 PTN C12orf75 MYBL2 CRIM1 FST ID3 SERPINH1 CNN2 PALLD COL1A2 COL5A2 AXL CBX5 GAS6 H4C3 LOX AMOTL2 COL4A2 STMN1 TGFBI SGO1 COL4A1 NEIL3 COL3A1 RAD54L NNMT CTHRC1 U2AF1 KLF2 CALD1 CREB3L1 BARD1 TPM4 GFRA1 SPARC TUBA1B CAV1 HHIP HSPB1 CENPQ COL1A1 EZR TK1 TPM1

Column: mmc5.xlsx-Fig_1K-Unnamed_4; mmc5.xlsx-related_to_Fig2g_s2c-Unnamed_4
Genes (290): TPM2 ANP32B NUPR1 CARHSP1 ARID5B COL12A1 MSRB3 CRISPLD2 SH3BGRL PPIB CHMP1B TGFB2 ADI1 RECK ACAA2 DKK1 RORA SSPN KRT7 PBX1 RPL5 FLNA DENND5B DAB2 RGS2 PRKD1 EIF3F NRP2 MAP3K1 ITPR2 PDE4D SLC1A4 PCLAF ADAMTS5 RARRES2 GREM1 BRIP1 COL1A2 RGCC ID3 SGMS1 CTSC LAYN TPD52L1 GABARAPL1 PHGDH THBS1 UCP2 MBOAT2 CSDC2 RPL10 CAP2 SLC25A4 FGD4 CYTH3 PPIC CEBPG OPN3 ASNS FAM13C PHLDB2 CDH6 TGFB1I1 SGK1 FOSL2 TET1 CAV1 PDLIM7 HEBP1 LRRCC1 SCRN3 NTN4 MYLK P4HA3 PCDH7 MYOCD TPM1 CEBPD RHOBTB3 SYNE2 B2M ATP10A CYB5A HSD17B11 ETNK2 CPS1 IFITM3 MCAM EIF4EBP1 CREB3L1 AVPI1 ALCAM THY1 FHL2 ACTA2 CCN1 LPP UTRN CAV2 HACD4 MFGE8 HES4 TUBB2B LIMA1 MYL6 SERPINH1 UCHL1 HSPB1 IMPA2 SGCD CALD1 PDCD1LG2 ELN DUSP1 JADE1 HBD LBH NEXN GFRA1 AOPEP CDH2 JDP2 HDIP1 COL1A1 BCAM SOD1 RACK1 ABHD18 LMOD1 COXFA4 CNN1 SAMD11 PALLD ALMS1 EIF1 ZFPM2 COL5A2 PCGF5 CAVIN3 TCF7L1 ACTB SCN9A ARPC5 EFEMP2 PPP1R13L MTHFD2 ITGA1 SLC8A1 CRYAB CDK6 LMCD1 SDC2 CCN2 LUM ENAH DUT BDNF ECHDC2 SOCS1 COL4A2 RPS4X XYLT1 CBS MYL9 NT5C C1orf198 STMN1 PSAT1 SRGN ANO4 FSTL3 RPL3 LIMS2 C1QTNF1 SLC38A1 CNN2 REXO2 KLF2 EFEMP1 LOX MYH9 SLC38A2 SLC7A11 RHOD OAZ1 C1R MAP1LC3A PTN SPEG SLC7A5 LGALS1 CALM2 LRRC2 FERMT2 PRRX2 IGFBP3 C12orf75 TAGLN SULF1 TPM4 EDN1 CRIM1 GAS6 NNMT ACTC1 FBLN5 SMIM43 EPAS1 SLC25A3 PPP1R3D DSTN TCF4 VCAN CSRP2 TPGS2 HNRNPA1 LOXL1 HEG1 FSTL1 RASL11B COTL1 B4GALT4 MACROD1 TSEN15 SPATA7 TNFSF4 CTHRC1 CHTF18 GAPDH LTBP2 MDK SPECC1 ATF4 EEF1A1 ANGPT1 CSRP1 NTF3 DDAH1 ALDH1L2 HAPLN3 TTC7A COL4A1 HACD1 EDNRB CHRM2 FGF7 CFL1 PAWR DCN NREP FBXO17 CCDC80 USP44 TM4SF1 PXMP2 SPARC SORBS3 RALGPS2 GLIPR2 ID2 FOXN3 PLCB1 ACTG2 RASSF7 ALPK2 COL8A1 PGRMC2 DENND1B IRAG1 LASP1NB RHEB FST PLEKHA2 SYDE2 NQO2 COL3A1 HMGB1 ANXA5 MFAP4 SUPV3L1 SNX7 PRDX6 AMIGO2 IGSF8 PCK2 SORT1 COL11A1 MARCKS PARP11 HHIP

Column: mmc5.xlsx-Fig_1K_comparison-Table_S4_Genes_in_the_Venn_Diagram_in_Fig_1K
Genes (666): FAM20A SACM1L UFL1 EIF4B GATA6 ABCC3 HMCN1 DTD2 TTC28 SNUPN ABCG1 HBP1 RAB13 KAT8 AUTS2 ZNF281 TSPYL4 EFCAB12 UNC93B1 ING3 MB21D2 EXOC3 RBL2 PTGDR NAB2 ZNF280D LIMS1 PPP1R35 FGF10 PDCL RPS25 C1orf21 ITGA11 RABGGTB SP5 NR4A2 FBXO30 EAPP HACD1 H3C1 SLC44A1 LRIG1 HSD17B2 MDM4 RPLP1 RPS3A KLHDC2 VANGL2 NHLRC2 CNTN4 BEX3 UBA5 FARP1 H1-3 ZDHHC4 PCDHB14 GPCPD1 RXRB STK26 ABI2 SMAD9 DDX17 LPAR6 IRF2BPL SEMA4D NR3C1 CTDNEP1 FHL1 ARHGAP28 CNIH1 RPS6 TRMT5 PEX2 ARHGAP29 YPEL3 DEK ADGRL2 PRKAR2B MTURN EPB41L2 RPS15A ZDBF2 INPP4B FZD2 KBTBD7 SPOCK1 TMEM123 H4C4 CAMK4 H2AC6 GPSM2 CRLF1 FOXA3 MBD4 BACH2 H1-2 LSAMP FAT4 URI1 CDK14 ST6GALNAC5 NKAPD1 CYP1B1 PPP2R5A PEX11A DIXDC1 GABBR1 CFLAR ADGRL3 MRPL3 SVBP IGF1R CCNI ABCC1 SNX25 FAM149B1 AMN1 ZNF90 KIAA1958 DACT1 SERPING1 APBB3 ZSCAN26 DPYD GARRE1 NOB1 SSBP2 TRAM1L1 STARD13 TPST1 ZNF362 TMEM65 ACSL4 NEK6 TMEM223 MMD TCP11L2 COLEC10 IL13RA2 RPS29 PHLDA1 WDR54 NEGR1 ADGRL1 H2BC9 PITX1 TCF21 NR2C2 H2BC14 ARID2 RPL4 EXT1 RNLS SMOC1 H1-10 H3C11 BOC PCDHB5 FEZ2 EIF2A SYNJ2 ARL13B SLITRK6 POLR2K GRAMD1A RBMS1 NMI ZNF70 ACSF2 BMF SALL1 RPL31 CRIPT TNFRSF11B INPP5K COL5A1 PELI2 SMAD7 TCF7L2 ZNF532 ARHGAP35 TMEM237 TRIM61 PCDHB15 ZSCAN16 YPEL1 RPS16 REPIN1 IL33 POLR2G LIG3 RPS23 CARD16 CHD3 PCMTD1 EEF1D NFIA H2AC20 H4C2 SINHCAF ST6GALNAC3 MED13L RSL24D1 MXI1 ZNF785 TGFB1 TNFAIP8 ACACB SP1 RASSF8 E2F5 ZDHHC2 PAQR5 ARRB2 VCAM1 RBMS3 IGBP1 HLA-DPB1 FBXL4 FOXF1 RPL27A RMND5B HDAC7 SLC25A6 SIRPG RHBDL3 CASP4 TMEM45A ARID1B SETD2 GPX7 SMOX BEX4 PDGFRB ZMYND11 TMEM205 PPIL3 HEATR6 ST8SIA4 TNRC6C SKIL WEE1 DNAJC15 MMP10 CPXM1 TMSB15A PLSCR1 SLC16A4 BEND7 CERS6 NSL1 TEK TMEFF2 RPL15 BCDIN3D PLEKHH2 INSM2 SMYD2 SATB1 KREMEN1 MAPK8 TIPARP PCDHB10 OLFM2 HSPA2 RPS27A RPS8 COA1 RASGRP3 APPL2 MEGF8 MBIP CZIB CASP1 PRR16 SSR4 EIF3E IGFBP2 ZC3HAV1L PHC1 PRDM5 ZNF737 LTBP4 SSRP1 MCM7 CELF2 SYNE1 PRKCA GPR137C ZNF521 EBF3 ID1 SEPSECS MIS18BP1 CREBBP GNG11 TOP1MT HDAC5 ISOC1 PTPRN COX7C EIF3D EDIL3 TSPYL5 TTC1 MMUT SKAP2 BCKDHA KCNJ2 LRRFIP1 TMEM167B CFH LANCL1 SPPL2A HNRNPA0 PRSS12 UTP25 ETFRF1 COL26A1 RPL28 RAMP1 ZKSCAN8 PCDH18 CSGALNACT2 ELF2 RPS6KA2 EIF4A2 ASL RPS9 RIPOR3 MED30 SLC18B1 ACKR4 RASSF2 SSBP3 RERE SP4 E4F1 METTL21A SPMIP4 THRA ZNF358 GNAI1 CCDC82 FGL2 MAGEF1 FKBP7 CERK CTDSP1 CRNKL1 PEAK1 BMERB1 BCOR AGPS CEMIP PSIP1 PCED1A C1RL SOCS2 MTMR3 HRH1 WDR35 RICTOR PCSK5 RIN2 ARNT2 N4BP2L2 TSG101 ARHGAP32 LSM3 MATN3 POGZ SLFN11 PLAG1 CNPY3 GAS7 NAP1L1 RPL26 SLC25A5 TRIM56 PARP6 CYREN GOLPH3L H4C13 SLC25A15 ZNF652 AHR HIVEP1 TREM1 H1-4 ABRAXAS1 ARHGAP6 SHISAL1 MYADM WWC2 NOA1 ANGPTL2 GAREM1 PLXDC2 KLHL5 UBA7 TCF12 SECTM1 H4C15 CHL1 ZNF594 SLC26A6 ETAA1 METTL17 SOX6 CALY DCHS1 SMCHD1 DNAH5 RUNX1T1 COX4I1 HS6ST1 SGCE RNF141 ARRDC3 SUN1 IL1RAP NUP160 FAM117B PRKACB RPS20 NUBPL HGF TSPAN31 NUMA1 RPL7A TSPAN12 FAM131B SLC23A2 SCN5A NOX4 TRPC6 H2AC21 SFT2D1 HDAC6 STAT5B PHF2 PCSK1N NOP53 EIF3L RBM8A ZNF558 IL16 RPL18A AEBP1 TIAM2 PHF10 NFATC2 IPO7 BICRAL IFT70A KCTD3 SOX4 RPS5 APLF TSC22D3 ZFHX3 ZNF266 MRPS14 ZNF277 GRK5 EBF4 TMEM156 C17orf58 INPP4A CDC14B DNAJC19 HMGN4 EIF4E3 CACNB2 TMTC1 THADA CIRBP COMMD2 B3GALT1 NXT2 KIZ RPL13 ADAMTS7 LRRN3 NSD3 CREG1 WIPF1 PTPRJ AK2 CARF ZNF711 TOM1L1 SBF2 STK38L QSER1 EEIG2 TSLIG2 ACADM BTF3L4 H1-5 CLDN15 HNRNPH3 OSGEPL1 IMPDH2 PYCR2 ROBO2 CTDSP2 RPS27 ZEB1 PRL BICC1 USP33 HPRT1 NATD1 BKGD RASGRF2 MAN2C1 CSNK1G3 LSM6 MROH1 PAN2 EEF1G ZFHX4 FNBP1L DDR2 OSBPL10 H4C6 FBXO8 PTGER2 H4C5 ANKRD28 METTL4 RPAIN ABCB7 H4C14 ZBTB22 ZRANB1 AREG NLN DALRD3 L3MBTL3 SEC61G IAH1 SMAD4 SESTD1 CASP8 VAMP5 TIMM8B MAL2 FBXO21 PCDHB12 HEBP2 ABCC4 TBX2 IL4R NCK2 BMP7 MBNL3 LMBRD1 ZNF22 MGARP VEZF1 COMMD6 MTNAP1 SHANK2 ABI3BP LRIG3 DYRK4 SZT2 VPS51 ZKSCAN4 USP19 NFATC1 NT5DC2 PTGR3 ZNF608 PLSCR4 APOL6 NCAPD2 CACNG7 PDE1C LPAR1 RPL24 EFHC1 IGF2BP2 TET2 ARHGEF28 GRIA4 SCMH1 PTHLH USF3 TRIB2 DERA SELENBP1 SMIM8 HEPH BPGM RPL26L1 NEDD9 KCNT2 KBTBD6 FNBP1 KMT2E SNTA1 ADARB1 MED20 PDGFRA SLC1A5 ASB1 YPEL5 ANKRD12 ADSS1 GSTA4 ZBTB20 STEAP2 FAM162B SHLD1 IGFBP5 RPL10A GHDC TCEAL8 PSMA2 ZNF395 R3HDM2 TFB1M MORF4L1 OSTC STOX2 CLDND1 RXRA RIPOR2 TRPA1 RBX1 MAPK10 ATXN1 RPL30 ADAT2 CPM CDCA7L POLI FBXO25 NFE2L2 FAM135A PID1 DUSP12 PROCR RPS7 SMIM30 RFTN2 KANK2 SDK1 TSPAN11 PCIF1 CHTOP PHB2 BDH2 CTDSPL2 NSMCE3 ANTXR1 CDKN1B CBFA2T2 TTC39C H4C9 EIF3H CALCOCO1

Column: mmc5.xlsx-Fig_1K_comparison-Unnamed_2
Genes (15): SGO1 CBX5 TUBA1B EZR AMOTL2 MYBL2 U2AF1 NEIL3 TK1 CENPQ RAD54L BARD1 KIF23 CDH11 NR4A1

Column: mmc5.xlsx-Fig_1K_comparison-Unnamed_4
Genes (214): NRP2 SPEG C1QTNF1 DUSP1 PDLIM7 CRISPLD2 HEG1 DUT ATF4 ID2 FBXO17 SNX7 HEBP1 IGFBP3 PCDH7 ALCAM EIF1 EEF1A1 EDN1 LIMS2 PLCB1 SULF1 DENND5B TPM2 EPAS1 MARCKS ACTG2 CEBPG COTL1 EIF4EBP1 SCRN3 LUM RHOBTB3 THY1 B4GALT4 SOD1 CEBPD PHGDH LTBP2 SUPV3L1 LAYN RASL11B HACD1 ECHDC2 TGFB2 EFEMP2 DDAH1 BRIP1 HES4 RGS2 PCGF5 LMCD1 JADE1 PARP11 LASP1NB ACTA2 SSPN SLC1A4 SLC38A2 HMGB1 MYLK BDNF RECK HACD4 KRT7 OAZ1 LOXL1 FSTL3 ARID5B SPATA7 GREM1 FSTL1 NUPR1 SYDE2 TPD52L1 RHEB ANO4 MYH9 ATP10A LPP RASSF7 COL8A1 CAP2 ADI1 TUBB2B OPN3 SLC38A1 ANXA5 CRYAB SLC25A3 DENND1B MSRB3 MAP3K1 PXMP2 TTC7A SORBS3 CTSC REXO2 NTF3 CHTF18 CSRP1 CYB5A UTRN CSDC2 NT5C MCAM CBS MYL6 LIMA1 PPIB SYNE2 LRRCC1 TNFSF4 CFL1 SLC25A4 FOSL2 DSTN DAB2 ITGA1 GABARAPL1 CHMP1B SORT1 SRGN CDH2 BCAM MTHFD2 SH3BGRL SCN9A ALMS1 SLC7A5 PDE4D ACTB MBOAT2 FLNA UCHL1 HNRNPA1 AVPI1 PRDX6 PLEKHA2 RPS4X HAPLN3 IFITM3 MACROD1 B2M IMPA2 IRAG1 ELN EFEMP1 MYL9 LGALS1 ASNS FERMT2 CCDC80 ALDH1L2 XYLT1 FAM13C PHLDB2 CALM2 GAPDH ITPR2 UCP2 SPECC1 RACK1 AMIGO2 LRRC2 COXFA4 PAWR USP44 ARPC5 ALPK2 RHOD IGSF8 ANP32B MDK TM4SF1 ACTC1 ABHD18 MYOCD FBLN5 CPS1 CCN1 PCLAF PSAT1 MFGE8 MFAP4 HBD ANGPT1 SGMS1 SGCD LBH TPGS2 PPIC LMOD1 JDP2 CAV2 TCF7L1 RORA CYTH3 PPP1R13L SLC7A11 MAP1LC3A CAVIN3 SAMD11 NTN4 DKK1 SOCS1 SGK1 SMIM43 C1orf198 PDCD1LG2 CNN1 PPP1R3D PCK2 CARHSP1

Column: mmc5.xlsx-Fig_1K_comparison-Unnamed_8
Genes (38): RARRES2 CCN2 ADAMTS5 FGF7 HDIP1 ZFPM2 EIF3F FOXN3 FGD4 RGCC FHL2 PGRMC2 RPL3 NQO2 ETNK2 TCF4 NEXN C1R NREP ENAH GLIPR2 RPL10 PRKD1 CSRP2 PRRX2 AOPEP CHRM2 RALGPS2 SDC2 COL11A1 EDNRB SLC8A1 HSD17B11 P4HA3 RPL5 PBX1 TET1 ACAA2

Column: mmc5.xlsx-Fig_1K_comparison-Unnamed_10
Genes (23): KLF2 COL1A2 COL1A1 LOX CDK6 CDH6 SERPINH1 GAS6 GFRA1 STMN1 SPARC HHIP CNN2 CAV1 CALD1 CTHRC1 CRIM1 CREB3L1 C12orf75 TAGLN NNMT HSPB1 TPM4

Column: mmc5.xlsx-Fig_1K_comparison-Unnamed_12
Genes (14): DCN FST PTN COL3A1 COL12A1 ID3 COL4A2 TGFB1I1 COL4A1 VCAN THBS1 PALLD COL5A2 TPM1

Column: mmc5.xlsx-related_to_Fig2g_s2c-Table_S4_Genes_from_each_comparison_used_in_the_Venn_diagram_in_Fig_2g_and_Fig_S2c
Genes (1467): TRAF4 ARPC2 NELFCD NHERF1 PTEN NRXN3 ALG12 CHD2 FMO5 RERE CACYBP CXCR5 OXTR TMEM47 TSPAN12 CDKL5 STK38L IMPDH2 SLC51A FNIP2 ALCAM POMP DRC11 FAM177A1 PRKD1 CDKN2B KLHL7 EPB41L2 FMOD EDIL3 DNAJB4 MBIP SH3RF1 ADAMTS15 PTMS COL1A1 CLIC6 AMOTL2 TSSK3 PRKAG2 SIKE1 SHC4 CNN2 PLS3 CENPB CAP1 BLTP3A SCNM1 KDM5B RAI14 SCGB3A2 SH3BGRL TEAD4 ZNF469 UBE2B TTC23 PLEKHG6 SETD7 PDK2 CREB3L1 TNFRSF1A NMI PTK7 SYDE1 IQSEC1 MEIS2 ABHD12 PLXNB2 NECTIN2 MTREX RXYLT1 MED14 HIVEP2 NFE2L1 NAPG PTH1R STK39 SHOC2 DOCK1 SPTB SLC1A4 MTMR2 NCOA1 PSMG4 SGCG PEA15 TAX1BP1 ATXN7L3 C6orf132 FBN2 IGFBP2 MACF1 ADAM12 MYOCD PTPRG GALNT2 PLEKHG2 PPME1 SMC6 MAP4 TREH ZMAT3 FCHO2 PFN1 CIMIP2B TMEM183A EMG1 SLC35G1 MLH1 CLSPN CTHRC1 SGK1 C1orf52 PIK3R3 ARRDC1 HIF1A ITGB1BP1 SLC2A1 RHOBTB1 WDR73 ATP10A TRAK1 TRAF5 ITGB3 NID2 PKD2 NHERF2 SLC5A2 CCNB2 GLS TNK1 CCDC47 TUBA1C DYNC1LI2 PDE8B TRIM59 THAP2 ARHGEF17 CD72 SHROOM3 KCNE4 ARHGEF40 ELF1 MFGE8 SEC23A PKIG TNS1 PCED1B GUCY1A2 CLSTN1 PEAK1 DACT1 EPS8L1 DLC1 CBX4 RFLNB NRIP2 OTULINL TIMP2 OXNAD1 RAB15 GBP3 SERPINE1 COL11A1 AP1G1 GAB2 CDH2 SAMD9L SYNPO2 EDNRA HMGCR HBEGF SORBS3 TRIB2 CLIP1 UTS2B TSC22D3 POPDC1 HSPB1 DAB2 MAGED2 ATG7 PKD1L1 KIF5B TMEM97 RIC1 TRABD2A SNX24 LMOD1 LOXL1 COL5A1 SAR1A CCN1 PDHB RFTN1 ARFGEF1 SLC8A1 TPM2 TANC1 PAFAH1B1 KIF1B STAB1 NR2F2 MYO9B LIN7A HDGFL3 ATAD1 SLC2A14 UPK2 FAM13C YWHAZ CXXC5 ZFTA ZNF549 SIRAL2 MEF2A DUSP1 SOX4 DMAC2L STAT1 CALU NREP AKIRIN1 BBX DEPTOR DSTN ACTR2 CRIP2 FHL1 DNM1 ICOSLG SPATA21 NPPB PPP1R12A NEURL1B EXT1 ZNF227 HNRNPUL1 ACAN NOAZFP AMMECR1L ZBTB18 MLXIP SNX33 FAS DCLK3 RP2 CEP57 DNAAF9 SLC20A2 GPX8 BTN2A1 ARHGDIA SORBS1 CCNI MYADM SAV1 TMOD1 RGS11 RNF11 CD226 AFAP1L2 ZBED5 LRRFIP1 CDH11 SLC1A7 PCDH10 SARAF SSH1 NNMT ACTN4 KIDINS220 SRFBP1 SNX25 DBH TES ANGPTL2 B2M CARM1 RRBP1 CLDN18 NCKAP1 POLR1F STARD5 STAG1 PDLIM5 GDPD2 FGD1 MTCL1 DGKD SEMA3D FCHSD2 PLCE1 PIGF PARVA SOD3 POLR2B COLGALT2 PLAC9 PDLIM1 TCF4 SYNM KLHDC8B MAFK P3H1 MYOF VEZT SYTL2 NDE1 DSEL B3GNT2 UTRN DKK3 FZD2 AP3M2 IDH2 SNX32 P4HA3 SPAG1 NCAPD3 TMEM43 STK38 MT-ND2 RSU1 RALGPS1 CTSC ERMN SSC5D PPP2CB RAB33A ITGA5 GNAS PCYT1A EMILIN2 CBR4 PHTF2 KLF7 FARP1 ATXN1 SLMAP TRPC6 WBP4 CTIF CEP72 PDE3A CTTNBP2NL INKA2 LAMB2 HEY1 MBNL1 PGF DVL3 ZMYND11 MAP3K1 MYO7B SEL1L FLI1 MYO1E ENAH ADAM23 ZFP36 KIF23 DOK6 HEY2 ZBTB1 ALDH1L2 FUT4 HTRA3 USP42 AHNAK KRT18 EFHC1 NT5C2 HSPB8 TUFT1 KDM4B ROBO2 LRP6 BICRA PPM1L SLIT2 BGN SCP2 GLI2 FOXN3 ANKRD1 C5orf24 MAP1B GBX2 SHMT2 PMEPA1 RASSF4 FAT1 JCAD DAPK3 CPQ STXBP3 OGG1 MAP2 SERINC1 MOCS1 PTTG1IP ZNF668 ZNF75A DYNLT1 NTF3 TEX14 KARS1 MTERF2 CALCOCO2 DCHS2 ZSWIM7 TSNAXIP1 CYB5R1 NDEL1 NCOR2 TLN1 COA3 TNN ASAP2 SERINC3 SLC25A34 BACH1 ADD1 VWA2 EFHD1 CDH1 PLEKHG3 FAM174A CALD1 KIT CAB39L TSFM CYFIP2 CCDC158 XYLT1 BRF2 TCF21 HCFC1R1 ADAMTS2 DDB2 SRPRB SCG2 EME2 HES4 PALLD KLC3 WDR33 DDAH1 MORF4L2 AZIN1 KCTD10 JUNB KRTAP5-2 TMEM94 FARP2 ZNF155 TPSG1 PPP1R13L APBB2 P3H2 ATP11C DENND2A IQCK FBXL7 ANO9 TGFBI MLLT11 TIMP3 CALHM5 AOPEP USP9X MPDZ SERPINE2 FANCL AMOTL1 TP53INP2 CAP2 RNF113A ILRUN SMARCA2 EME1 RHOA DLD IQGAP1 PKP4 PHKB PKMYT1 SEMA5A SYNPO BAIAP2L2 ADGRA2 PARD3B TMTC3 RAPH1 AXL POLDIP2 OAZ2 WASF2 CNN3 GCNT4 RHEB ERGIC2 RBM24 PPP1R14A COL1A2 ARHGEF7 AMIGO2 AGO4 SRPK2 TBC1D31 ANXA1 KMT2E SMC5 ARHGAP17 AP3M1 MPP2 ANXA6 SENP7 FBLN1 MXRA7 LAMC1 RHOC MYH9 GBA2 MYH10 RAB30 ZRANB1 IGSF22 GINM1 ABLIM1 ZNF561 GBP1 ALX3 NPR3 ENO3 MAP3K7CL KIF13A TCP1 PTPRJ CCDC9 AOC3 NEXN JADE1 ARHGAP26 PBXIP1 DCAF12 SPAG9 CREBZF DDX19A PPTC7 XRCC3 SMARCA1 THBS2 F2R NR2F1 SHISA5 FADS1 ETFRF1 EPHA1 PRR16 CNN1 SPATS2L SNTB2 UNC5B PLCB4 LMNA BAZ2A P4HA2 LRRN3 PLXNA2 POLR3F DICER1 GALNT5 TTC17 FSTL1 ZNF551 CD248 MATN2 NEGR1 MEF2D RAB3GAP1 PLCG1 COL5A3 PAPPA C12orf76 HIP1 ZNF260 MYO1H GOLIM4 KIAA0930 LMO7 YPEL5 RDX RELL2 RASAL2 KRT7 IL13RA1 STK24 IGFBP5 DAB2IP ASB16 TJP1 BAP1 CAVIN3 CFL2 LIMA1 KDM1A PHYHIPL PCSK7 MCAM GPC1 RTN4 CRY1 TMEM45A ACTG2 CDR2L TPM4 CALM1 TSPAN15 TENM3 USP25 TBX2 CMTM7 SULF1 PTGFRN MYL9 KIRREL1 TNFAIP6 ITM2B ECE1 ZNF699 MTRFR ALG2 CHSY1 FLNB FUZ CDC73 FKBP9 ITPRID2 POSTN PITPNM3 DSG2 OLFM2 ANXA9 EPB41 NLRP1 FYTTD1 RAB2A CDH6 GUCY1B1 DYNC1LI1 SLC44A2 LGMN PCDH18 FRMD4A DLGAP4 ARID5B ENPEP KNOP1 EIF4G2 SLC13A4 TGFB3 PLXNA1 CERKL KDELR2 SLC16A8 LRP12 ST7 SCN9A CHST3 NOTCH1 ZDHHC17 ATP2B4 YME1L1 CHSY3 EIF4E2 FGF14 STARD13 RGS7 FBLIM1 SEMA5B COMMD2 KCNAB1 MSN OR51E1 PAPSS2 ELF4 LDLRAD2 HEYL SETD2 RASSF2 CD276 GABARAPL1 RECQL NTN4 TMEM131L VASP ANGPTL6 ZNF433 CYB5R3 NHP2 ROCK2 DEGS1 SGCD SGSM3 TFPI PHKA2 COBLL1 TNFSF4 CRIM1 RAPGEF2 MRPL36 RFC5 ITGA11 MSC ADA CCDC18 TUBA1B BMP1 PDE1C AJUBA GLG1 RNF217 IMPDH1 SMIM19 CORIN SLC27A6 TSPAN18 ATRX HSPG2 HP1BP3 CDK15 LSM11 AMN OS9 FBXO3 ITGA3 CBLL1 LASP1 RNF214 NR5A1 FEM1B SDC2 GOLGB1 MMP16 TNS3 STK25 CYTH3 SLU7 GLT8D2 LRRC8A SLC38A10 FN1 ACSL4 CAPN12 IL1RAP PRSS35 SCAF11 JAZF1 LRCH1 THBS4 FSTL3 PRDX6 PBLD COL8A1 FHIP2A TRPC4 CALM3 KCTD20 APC PLEKHA2 WWC3 MIEN1 SDCCAG8 SYNE1 SELENOS GNA12 ARSJ NKAIN2 NDUFA1 LAYN MYH11 ANK1 RBL2 COL15A1 TRAM2 FAM81A GNB1 KMO CRYAB MPZL1 SWT1 ZFAND5 LPGAT1 SPTBN1 DRAM2 TMEM167A ACLY GSN CYGB GPR107 DPYSL3 HCFC2 GLIPR2 AKAP12 YWHAG PSMA4 SGMS1 PKNOX2 HEG1 ALDH1A3 ACTC1 KIF20A PGAM2 DNAH10 ACTN1 TRIO PRCD APC2 NHS RSPH10B2 MYL6 TRNT1 MARCKSL1 NEMF GOLGA3 PTGIR NACC2 SCAMP1 STARD4 SRC ARLN FEZ2 KCNK6 THBS1 FOXP1 LDLR ARPC5 SERPINH1 ANKUB1 FZD4 PTK2 EFNB2 CRISPLD2 MAP7D1 HECA GFPT1 ASAH1 PXDC1 PANK3 DNAJB6 PXK IQCC DEPP1 GRIP2 COTL1 ADAMTS4 ROCK1 DPYSL4 MAPK1 NMNAT2 CACNA1H ITM2C FBXO8 FMN2 GJB5 BRI3 FJX1 CLIC4 ADAMTS5 HEXB EDN1 AEBP2 SPATA7 RB1 CSPG4 GSTM3 DPP8 PINK1 ARHGAP1 GEN1 LZTS1 CCDC110 FERMT2 MMP11 AKAP13 ANKRD50 DAG1 GPR183 TUBA1A PRSS23 FNDC3B ANXA5 TRPM3 INF2 LEPROTL1 COL27A1 EFEMP1 SAMD4A PURB TEAD3 RIT1 AGAP2 NIT1 GPR18 PFKFB3 RARA NRDC PAXIP1 OSBPL2 SLC7A6OS SREBF1 NUMA1 TRAM1 HIPK3 DMD EPHX1 C22orf23 HABP4 ATP10D HACL2 ATP8B1 TLE5 PDLIM7 BMPR2 TYW1 AEBP1 LPP ID4 NOTCH3 MEF2C ZNF710 OPA3 VSIR HBP1 ZNF706 DNAJB13 CALM2 LRRC59 NEIL1 AFG3L2 IL15 CD27 VMP1 SPC24 TMEM39A CCND2 FHOD1 ZNF608 RIC8A LHFPL6 PSMD6 ARHGAP31 IGF1R GADD45B HTRA1 ZBTB38 RBFOX2 HOATZ ZNF20 IGFBP3 ATN1 KLF2 VSTM4 FGF1 OSBPL10 MYO1D PCDH1 FAM229B CAV2 MYLK PODN CDS2 NOL7 IQGAP2 RSF1 CHD3 SLC6A6 RHOJ FOXS1 EWSR1 VAPB ADH6 ITPRIPL2 SPATA9 EPB41L1 SCAND1 SEPTIN4 INTU NUAK1 EHBP1L1 PLEKHG4B GORASP2 RYR3 VGLL3 TGFB2 NRK NCOA3 RNLS TSSK2 ADAMTS12 C12orf75 DLG5 SLC51B PHLDB2 ITFG1 SASH1 DST TONSL HSPA2 FOXF2 PMP22 KCND3 ANKRD13A ARHGEF16 LRRC32 MAP3K3 IGSF10 GNAT2 B4GALNT1 CSAD PPP1R12C PRKG1 ZEB2 H1-0 HTRA2 IQCJ-SCHIP1 CDK4 ANXA11 C4orf33 SCARF2 IFNGR1 TMED10 SLC19A1 CCDC112 CNNM2 MMP12 NGF PPP1R12B ENTPD7 ZFR TMT1B DSC3 SEC24D NCOA4 SPEG TGFBR1 FLT1 DAAM2 PLXDC1 PRR4 HMGCS1 DYSF SNAP23 LRP1 OLFML2B ELN QKI SBDS SELENON SPON1 ITGAV UACA KLF9 HOOK2 AFAP1 NOTCH2 CCDC200 FBN1 CACFD1 MINDY2 FUBP1 ITGA1 FBXO32 GTPBP1 IRAG1 MEGF6 LIMD2 IFFO2 MSRB3 CDK6 VCAN CD93 MYO1B ANTXR1 SLC71A1 ZC3H13 RPL10 RAB12 OPTN ESYT2 FAM171A1 SNRNP35 LAMA4 NPTN HDIP1 LMF1 ATG16L2 CENPC IPPK MAPKAPK2 ID3 COL4A2 PMEL SACS FOXD2 CPNE2 DUS4L GOLPH3 ARHGEF9 MVK MYO10 AP3B1 ZSCAN2 TAGLN ATXN1L MAPKBP1 LPIN2 CHPF LIMK2 SLC6A1 IVNS1ABP MYO1C C1orf216 FNBP1L MNMIP1 LIMS1 MTSS2 MT-ND1 APP PIEZO2 SYT15 PLCL1 ZNF263 FGD4 SHFL ADAM9 HNRNPU CCN2 FRMD6 JPH2 PEAR1 PLPPR4 RMP64 CCDC92 TP53INP1 RGPD1 CCDC81 EVL RGS4 BLCAP ADAM19 PDGFA SPTBN2 SLFNL1 CKAP4 USP47 SLC9D1 ITGA4 WDR41 LAMB4 TBC1D2B GPCPD1 GTPBP2 SCO2 ZYX MFSD6 MYCL PLOD1 STOM TNRC18 PXDN REXO2 APOL1 TRAPPC3L MAGED1 CTSH NFE2L3 SNAI2 CAV1 RAB43 DSP FAAP100 TTC9B SMC4 GPR39 COL3A1 SERINC4 PPM1N THY1 LBH GNAL TSTD2 ZRANB3 ANO6 NCOA7 ADARB1 CSRP2 COL12A1 SLC29A1 MRM3 MYL12B SIDT2 GAS6 STK32B SLC45A2 AP2M1 KCNT1 IFI44 ADCY5 OLFML2A PRR5L ZHX1 PGRMC2 BST1 CD37 INPP5A LGALS2 HIVEP1 CCDC80 ANO1 COL4A1 SH2D3C SARM1 TRIM5 DOK1 EZR CENPO IRAK4 TMEM178B FADS2 WDR86 CAPN9 GPR17 TEAD1 CMPK1 FLNA IQSEC3 MICAL2 MRTFA LAMB1 SGCZ TRAPPC8 DNAJA4 MCU DIXDC1 HNRNPH3 RBM4B LATS2 NRARP FZD7 ESAM CFAP410 NFASC TPM1 LUM COL5A2 ALPK2 SZRD1 ADAMTSL4 TRIM44 TMX3 MTG1 SCYL2 RMDN3 ARHGAP24 METTL3 MB21D2 PAWR PPFIBP1 TFG CERS5 UBR3 AFAP1L1 GANC PLXND1 FAM228B ADAP2 PAM SGCA SERPINB6 CTRB2 SH3GLB1 LMCD1 PGM2L1 ADGRF5 FNDC1 ERMP1 ARHGEF39 WDR1 COL18A1 TAF11 SLC9A5 PRKAB2 ZBTB10 TGFB1I1 GPC4 MARCKS EVC RAC1 GNG12 ADCY9 RNF152 CDC42EP1 VCL TTLL7 ROBO1 MICALL1 CCSAP LOXL2 HTR1B TSPAN2 ARMC8 ZSCAN21 SPCS2 CCNI2 COPG1 STC2 TMEM184A CAMK4 GUCY1A1 CAVIN1 UBE2J1 DYNLT3 TLDC2 SORT1 UGP2 SCLT1 GRK5 GCHFR KLF11 PICALM COL6A3 PIMREG ACVR1 COL14A1 SELENOW SNX18 STAG3 UBFD1 PDGFRB SLC25A32 PYGL EHD2 MT-CO1 LAPTM4A NES RAB11B RCAN1 TCEAL4 GNAI2 LUZP2 L3MBTL3 HELZ TSPYL4 VIM C11orf24 MEIS1 CEMIP2 MAP4K5 EBF1 RASSF3 USP11 C1orf198 CTNNA1 RAB6A IFRD1 CYBRD1 ZMYM2 GCC1 TAF10 JAG1 ACTA2 FILIP1L CSRP1 EPAS1 PTPRS TEKTIP1 ADAMTS1 OPN1SW SUGP1 FOXC2 YPEL2 CCDC102B LYRM2 AVEN PLEKHO2 NID1 ORMDL3 ARMCX3 RGS16 SECISBP2L ACTB PSIP1 ATAD2B RGMB SC5D TEAD2 RHOB LOX FAR1 TCEAL8 TMEM87A GALNT10 SPARC GLO1 RAB18 TMEM165 RAB23 LIMD1 SSR3 OCRL SMG6 FAM13A PKD2L2 IL7R PIK3IP1 TRPA1 EPS8 SGPL1 TMEM245 PDLIM3 MRPS25 PACS1 FAM219A SNX4 ENC1 KLF6 ETS1 KRT8 IGFBP7 CCDC186 PTPRM PIM1 ZNF532 LDHAL6B RNF19A PAX6 IMP3 NEK7 SUSD6 ITGBL1 PAQR5 FURIN SPON2 PRPF40B BAG3 COG5 ISG20 ARID4A TRIM22 GRIK2 GJC1 PHF20 RAP1A CORO1C MAGT1 PDE5A ZNF3 CCDC3 CISD3 CCDC7 S1PR5 WFDC1 BCL9L ANXA2
